Paper: PMC5863572
Gene lists read by software from the paper's tables and supplementary files (Rummagene). Names were converted to human gene symbols, whatever the organism studied; row order is not kept.

Column: etm-15-04-3929.nxml--Gene
Caption: were converted to fold-changes (12). Sequence information for the primers used is presented in **Table II**  Primers used for quantitative polymerase chain reactionNGFBDNFCNTFHGFGDNFIL-1βIL-10IL-6TNF-αTGF-β1VEGFAGAPDH-1GAPDH-2
Genes (9): CNTF, GAPDHS, IL10, NGF, GDNF, IL6, HGF, BDNF, VEGFA
